Paper: PMC8250932
Source: Rummagene, which extracts columns of genes from supplementary tables. Genes are given as human symbols even where the study used another organism, and not in the table's order.

Column: INT-36-3011.nxml--Criteria; INT-36-3011.nxml--Unnamed_0
Genes (7): C2, C3, C4A, C5, C6, C7, C9
